Paper: PMC7616283
Source: Rummagene, which extracts columns of genes from supplementary tables. Genes are given as human symbols even where the study used another organism, and not in the table's order.

Column: v1.xml-Extended_Data_Table_1-Cytokine_Chemokine
Genes (19): CCL5, CXCL1, IL6, CCL2, IL4, CCL3, IL27, IL9, CCL11, IL5, IL2, IL10, CXCL10, CXCL2, CCL4, IL13, IL17A, CCL7, IL22
